Source: Rummagene, which extracts columns of genes from supplementary tables. Genes are given as human symbols even where the study used another organism, and not in the table's order.

Genes (15): C6, DIO2, DIO3, C4A, C9, MAB21L3, C5, USE1, C12orf57, C2, CENPX, C7, C3, UBA7, ACKR2
Column: mmc2.xlsx-S7_Specificity-Unnamed_2; mmc2.xlsx-S7_Specificity-Unnamed_12
Caption: Supplementary Tables S7–S12. Verification parameters of detection system

Genes (21): C5, RLN2, DIO2, F5, C12orf57, PRB3, USE1, CENPX, F12, C6, MAB21L3, HSPB8, C7, ACKR2, UBA7, C3, C2, C4A, PLEKHM1, DIO3, C9
Column: mmc2.xlsx-S11_False-Unnamed_2; mmc2.xlsx-S11_False-Unnamed_12
Caption: Supplementary Tables S7–S12. Verification parameters of detection system

Genes (7): ARHGEF15, ATP5PF, F11, F7, F8, F9, F10
Column: mmc1.xlsx-S2_Repeatability-Unnamed_3
Caption: Supplementary Tables S1–S6.Verification parameters of extraction systems

Genes (7): F7, F11, F9, F10, ATP5PF, F8, HMX1
Column: mmc1.xlsx-S3_Reproducibility-Unnamed_11
Caption: Supplementary Tables S1–S6.Verification parameters of extraction systems

Genes (12): F8, ATP5PF, F3, F9, F7, F12, F5, ARHGEF15, F2, ELSPBP1, F11, F10
Column: mmc1.xlsx-S6_IC-MS2-Unnamed_3
Caption: Supplementary Tables S1–S6.Verification parameters of extraction systems

Paper: PMC8016541
